Paper: PMC6923337
Source: Rummagene, which extracts columns of genes from supplementary tables. Genes are given as human symbols even where the study used another organism, and not in the table's order.

Column: bsr-39-bsr20192706.nxml--Unnamed_1
Caption: the CASP12 groups with high and low expression (P=0.033). More details are shown in **Tables 2**  Univariate Cox regression analysis of the ten factorsCENPMNTRK3CD300LGPTTG1KIAA0101PCP4CASP12CLEC3BHAND2TP73
Genes (9): PTGER3 KIF18B TRPC4 NEK2 CDC6 TCEAL6 CDCA8 CNN1 TROAP

Column: bsr-39-bsr20192706.nxml--Factors
Genes (10): CD300LG PTTG1 CLEC3B TP73 PCP4 NTRK3 CASP12 CENPM HAND2 PCLAF
